Paper: PMC8322956
Source: Rummagene, which extracts columns of genes from supplementary tables. Genes are given as human symbols even where the study used another organism, and not in the table's order.

Column: Table_5.XLSX-All-Unnamed_1
Caption: peptides, 100 increased and 183 decreased in the Yorkshire group, respectively (Figure 2D and **Supplementary Data 5**)  Click here for additional data file
Genes (92): ACE ACLY ACTL7A ACYP1 ADAM20 AKAP3 AKAP4 ALMS1 CALM1 CARHSP1 CCDC136 CCDC7 CFAP45 CLDN8 CRISP2 CYLC1 DNAH1 DNAH7 EFCAB5 EFCAB6 FN1 FSIP2 GARIN3 GARIN4 GSTM3 HK1 HSP90AA1 IQCF5 IQCN KLHL24 LDAF1 LIPE MROH1 MS4A14 MTCH2 NEK9 NME8 NT5C1B OAZ3 ODAD1 ODAD3 ODF1 ODF2 PDCD5 PDZD9 PKD2L2 PLCZ1 PPP1R2 PPP1R7 PPP6R3 PRKAR1A PRKAR2A PROCA1 PSEN2 PSMA3 PTRH2 QSOX2 RAB2B RAB8A RANBP17 RGS22 ROPN1 RSPH3 RSPH6A SMCP SPA17 SPACA1 SPAG9 SPATA18 SPATA19 SPATA3 SPATA31D1 SPATA31F1 SPATA31F3 SPATA32 SPATA6 SPEM3 SSMEM1 STUB1 SUN5 SYPL1 TBATA TBC1D21 TMEM190 TMEM202 TPI1 TSBP1 TSGA10 TXNDC15 UBC VAPA VDAC2

Column: Table_4.XLSX-1_3-Unnamed_1
Caption: between Yorkshire versus Duroc pig spermatozoa (fold change ≥ 1.3 and p < 0.05) (**Supplementary Data 4**)  Click here for additional data file
Genes (124): ACAA1 ACTRT1 ADAM28 AGXT2 AKAP3 AKAP4 AP1S2 ASAH1 ATP5MK AZGP1 B4GALT4 BCAP31 BIN2 BRI3 C16orf89 C2orf76 C3 CANX CAPG CCDC127 CCDC192 CDK10 CHMP5 CHRDL2 CLGN CRIP1 CRP CTSL DEFB1 DEFB128 DIABLO DPY19L1 DPY19L2 DSC3 ECHS1 EGF FAM3B FNTA FUCA2 GARIN2 GARIN3 GFER GK GNPAT H1-7 H2BC1 HAPLN1 HBB HNRNPK HPSE2 HSD17B14 IPO4 IQCN ITIH4 KCMF1 KMO LARP7 LCN6 LCN8 LDHC LRRC74A LTF LYPLA1 MAN2B2 MAT2A MCTS1 MDK ME3 MMP7 MNMIP1 MPI MSMB MT-ATP8 MT-ND4 MTG2 NAGK NDUFA3 NEDD8 NEU1 NLRX1 NPPC NUP93 OAZ3 OBSL1 ODF1 PBLD PDCL2 PDE10A PDS5B PGP PHTF1 PKIB PLPP1 PPIF PPP1R9B PRM2 PTGDS PTPRZ1 RAB10 REEP6 RMI1 RUVBL1 RUVBL2 SCN2A SERPINE2 SMCP SPATA3 SPATA31F1 SPATA31H1 SPEM3 SPTBN5 SUCLG2 SUN5 TAMM41 TDRD5 TFAM THBS1 TPP2 TRIM55 UBXN6 VAPB VRK3 WFDC2 ZG16B

Column: Table_3.XLSX-Sheet1-Unnamed_5
Caption: phosphosites were identified from 1,064 unique phosphopeptides mapping to 363 proteins of porcine sperm (**Supplementary Data 3**)  Click here for additional data file
Genes (332): AAAS ACE ACLY ACTL7A ACTL7B ACTRT2 ACYP1 ADAM20 ADGB AGPAT5 AK9 AKAP12 AKAP3 AKAP4 ALB ALDOC ALMS1 ALPL ALS2 AMOT AMZ2 ANKEF1 APEH ARIH1 ARL4A ARMC12 ARMC6 ARRDC2 ASRGL1 ATP2B4 ATP6V1B2 ATP8B3 BAG5 CABS1 CALM1 CAMK4 CAND1 CAPZB CARHSP1 CAST CBR3 CCDC116 CCDC136 CCDC166 CCDC188 CCDC27 CCDC63 CCDC7 CCDC77 CCDC81 CCIN CCS CCT2 CCT4 CCT7 CCT8L2 CDC14B CFAP100 CFAP119 CFAP126 CFAP184 CFAP251 CFAP45 CFAP46 CFAP57 CFAP70 CFAP77 CFAP91 CFAP92 CFAP97D1 CHPF2 CIMAP1A CIMIP4 CLDN8 CLN3 COIL CRISP2 CSNK1A1 CSPP1 CTPS1 CUL3 CUTC CYLC1 DCAF10 DCTN1 DDI1 DLAT DNAH1 DNAH17 DNAH3 DNAH6 DNAH7 DNAH8 DNAI4 DNAI7 DNAJA2 DNAJB6 DNAJB8 DNAJC11 DNAJC5B DNALI1 DNM3 DRC1 DTYMK DYNLL1 E2F1 EEF1D EEF1E1 EFCAB5 EFCAB6 EFHB EFR3B ENPEP FAF1 FAM170B FAM221B FMNL3 FN1 FNDC8 FSCB FSIP2 FUNDC2 GAPDH GAPDHS GARIN2 GARIN3 GARIN4 GARIN5A GK GPX4 GSK3B GSTM3 HDAC11 HIP1 HK1 HSP90AA1 HSP90AB1 HSPA1L HSPA4L HSPB9 HUWE1 IGBP1 IQCF5 IQCN KLHL24 LANCL1 LDAF1 LDHB LIPE LMNA LRRC18 LRRC71 LRRC72 LRRC74A LRRD1 LZTFL1 MAN2C1 MAOA MCTS1 MLF1 MNMIP1 MROH1 MROH7 MS4A14 MTCH2 MTMR14 MUC1 MYCBPAP NAPA NAXD NDRG3 NDUFV3 NEK9 NHLRC2 NME1 NME5 NME8 NSFL1C NT5C1B OAZ3 ODAD1 ODAD3 ODAD4 ODF1 ODF2 OXR1 OXSR1 PA2G4 PACRG PDCD5 PDE4DIP PDHA1 PDHX PDZD9 PFDN4 PFKM PFN3 PGAM1 PGAM2 PGK2 PGM1 PHPT1 PI4K2A PKD2 PKDREJ PLA2G6 PLXNB2 PNPLA7 PPEF1 PPP1CC PPP1R2 PPP1R7 PPP6R2 PPP6R3 PRDX5 PRKACA PRKAG1 PRKAR1A PRKAR1B PRKAR2A PRKCA PRM1 PRM2 PROCA1 PROM2 PSEN2 PSMA3 PSMD4 PSME4 PTGES3 PTPA PTPRN PTRH2 QRICH2 QSOX2 RAB2B RAB8A RANBP17 RELCH RGS22 RNH1 ROPN1 RSPH1 RSPH3 RSPH6A SAMD15 SAXO1 SEPTIN12 SEPTIN4 SERINC3 SIRAL1 SLC25A20 SLC25A31 SLC26A8 SLFNL1 SMCP SNAP23 SPA17 SPACA1 SPAG6 SPAG9 SPATA18 SPATA19 SPATA20 SPATA3 SPATA31D1 SPATA31F1 SPATA31F3 SPATA32 SPATA6 SPATC1 SPCS2 SPEF2 SPEM3 SPMAP2 SPMAP2L SPMIP1 SPMIP10 SPMIP6 SPMIP8 SPR SQOR SRPK2 SSMEM1 STARD10 STK33 STUB1 STX2 STX7 SUN5 SYNJ2BP SYPL1 TBATA TBC1D21 TDRD1 TEKT2 TEKTL1 TEX26 TEX29 TEX46 TEX50 TEX52 TMEM190 TMEM202 TMEM38B TOM1L2 TOMM34 TPI1 TPPP3 TRAPPC12 TRIM42 TSBP1 TSGA10 TSSK1B TSSK4 TTC28 TTN TUBB4B TXNDC15 UBA1 UBC UBE2J2 UBQLN1 UBXN11 USP7 VAMP2 VAMP4 VAPA VCP VDAC2 YOD1 ZMYND12

Column: fcell-09-652809.nxml--Gene_name
Caption: opposed to reduced, phosphorylation in Duroc versus Yorkshire boar spermatozoa (183 vs. 100, respectively; **Table 1**)  The list of the differentially expressed phosphoproteins involving the sperm fertilityACEACLYALMS1ACTL7AACYP1ADAM20PA2G4PDCD5PDZD9CABYR-1PKD2L2CALM1CARHSP1CCDC114PPP1R2PPP1R7CCDC151CCDC7PRKAR2APROCA1CFAP45PSMA3PTRH2QSOX2CYCL2CYLC1DNAH1RSPH3RSPH6ASLC26A8EFCAB6PPP6R3TMEM159TMEM190TMEM202SPA17SPACA1SPAG9SYPL1TBATAHSP90AA1SPATA3STUB1RAB8ASPATA32RGS22St6galnac2LRRC37ABLRRC74ATSBP1MS4A14NEK9NME8NT5C1BUBCEFCAB5ACTL11AKAP3AKAP4CCDC136ODF2CABYR-3CCDC96CCINPLA2G6PLCZ1CLDN8CRISP2OAZ3PRDX5PRKAR1ADBIL5PSEN2DNAH7DRC1RAB2BODF1RANBP17ROPN1FAM205AFAM205CFAM71AFAM71BFN1FSIP2GSTM3HK1SMCPIQCF5IQCNKLHL24LIPELOC100515049LOC100626097SPATA18SPATA19MTCH2SPATA31D1SPATA6SPEM3SSMEM1TBC1D21TPI1SUN5MROH1TSGA10TXNDC15VAPAVDAC2
Genes (100): ACE ACLY ACTL7A ACYP1 ADAM20 AKAP3 AKAP4 ALMS1 CALM1 CARHSP1 CCDC136 CCDC7 CCIN CFAP184 CFAP45 CLDN8 CRISP2 CYLC1 DNAH1 DNAH7 DRC1 EFCAB5 EFCAB6 FN1 FSIP2 GARIN3 GARIN4 GSTM3 HK1 HSP90AA1 IQCF5 IQCN KLHL24 LDAF1 LIPE LRRC74A MROH1 MS4A14 MTCH2 NEK9 NME8 NT5C1B OAZ3 ODAD1 ODAD3 ODF1 ODF2 PA2G4 PDCD5 PDZD9 PKD2L2 PLA2G6 PLCZ1 PPP1R2 PPP1R7 PPP6R3 PRDX5 PRKAR1A PRKAR2A PROCA1 PSEN2 PSMA3 PTRH2 QSOX2 RAB2B RAB8A RANBP17 RGS22 ROPN1 RSPH3 RSPH6A SLC26A8 SMCP SPA17 SPACA1 SPAG9 SPATA18 SPATA19 SPATA3 SPATA31D1 SPATA31F1 SPATA31F3 SPATA32 SPATA6 SPEM3 SSMEM1 STUB1 SUN5 SYPL1 TBATA TBC1D21 TMEM190 TMEM202 TPI1 TSBP1 TSGA10 TXNDC15 UBC VAPA VDAC2
